Source: Rummagene, which extracts columns of genes from supplementary tables. Genes are given as human symbols even where the study used another organism, and not in the table's order.

Genes (7): CCL17 CCL2 CCL22 CXCL8 IL13 IL18 IL5
Column: BJD-185-153-s002.docx-0-Unnamed_0
Caption: 66 patient samples and 13 controls. All raw study data are listed in Table **S3**  Table S3 Cytokine and chemokine levels (log‐transformed values) and differences between their levels in the stratum corneum and plasma of healthy control children and children with atopic dermatitis (AD) at baseline, and in children with AD between baseline and after 6 weeks of therapy  Click here for additional data file

Genes (9): CCL13 CCL3 CCL4 CRP CXCL10 IL15 IL17A IL2 IL7
Column: BJD-185-153-s002.docx-2-Unnamed_0

Genes (8): CCL11 CCL26 CCL5 IL10 IL4 IL6 PIGF VEGFD
Column: BJD-185-153-s002.docx-4-Unnamed_0

Paper: PMC8359435
